Paper: PMC11614460
Gene lists read by software from the paper's tables and supplementary files (Rummagene). Names were converted to human gene symbols, whatever the organism studied; row order is not kept.

Column: jem_20230931.nxml-Table_1-Unnamed_0
Genes (17): ATM, BCL2L1, CD164, CNTROB, DLK1, DNAH2, ENPP6, GATA2, GSDMC, HLA-C, IL12A, ITPR2, KPNA4, LY75, LY75-CD302, MSI2, THRB

Column: jem_20230931.nxml-Table_1-0_0_25
Genes (18): ABCC5, ATM, CD164, CIMAP1B, PARP1, PURB, RABIF, RUNX1, SENP7, SETBP1, SMC4, STN1, TCL1A, TET2, TP53, TSC22D2, TYMP, ZNF318
